Gene lists read by software from the paper's tables and supplementary files (Rummagene). Names were converted to human gene symbols, whatever the organism studied; row order is not kept.

Genes (6): VAMP2 CLDN7 TMEM88 TNFSF13 NTN1 PITPNM3
Column: main.nxml--Gene_name
Caption: as differentially expressed genes in four GEO CRC cohorts using intersection calculation (Fig. 1C) (**Table 1**)  Six genes significantly differentially expressed in normal and colorectal cancer tissuesCLDN7NTN1PITPNM3TMEM88TNFSF13VAMP2

Genes (6): BAX TCEAL1 CLDN7 BBC3 FAS GADD45A
Column: mmc2.xlsx-Table_S1-Gene
Caption: Supplementary data 2

Genes (98): VAMP2 FXR2 TMEM256 GUCY2D ALOX15B GABARAP SAT2 BCL6B CCDC42 DLG4 SPDYE4 CNTROB SHBG SPEM1 ZBTB4 CHD3 KIAA0753 EIF5A SLC16A13 SLC13A5 AURKB TNK1 ATP1B2 NTN1 PIK3R6 TNFSF12-TNFSF13 MPDU1 EIF4A1 CTDNEP1 ALOX12 SLC16A11 CD68 HES7 SLC25A35 WRAP53 CTC1 POLR2A STX8 ELP5 TXNDC17 MFSD6L KDM6B DVL2 ARHGEF15 NDEL1 PITPNM3 TEKT1 PER1 GPS2 SLC35G6 FGF11 SPEM2 TP53 RNF222 TMEM102 RPL26 BORCS6 KCTD11 RANGRF TMEM88 NEURL4 TMEM107 ACADVL KCNAB3 PHF23 RNASEK TMEM95 MED31 ALOX12B SLC2A4 ASGR1 TNFSF12 CHRNB1 CYB5D1 MYH10 BACC1 PFAS KRABD2 FBXO39 CLEC10A ODF4 C17orf100 NLGN2 XAF1 ALOXE3 YBX2 EFNB3 NAA38 SENP3 ASGR2 CLDN7 DNAH2 TNFSF13 SOX15 PLSCR3 ACAP1 PIK3R5 TRAPPC1
Column: mmc2.xlsx-Table_S2-Gene_name; mmc2.xlsx-Table_S2-Gene_stable_ID
Caption: Supplementary data 2

Genes (95): KCTD11 ODF4 TMEM256 EFNB3 TMEM88 ALOXE3 PER1 CHRNB1 SHBG GABARAP RNF222 ALOX12B ACAP1 NEURL4 SENP3 SPEM1 KCNAB3 TMEM107 TNFSF12 SLC16A13 ALOX12 CLEC10A TNFSF13 SLC25A35 RPL26 ALOX15B NDEL1 ARHGEF15 ASGR1 BCL6B TRAPPC1 TEKT1 CTC1 STX8 PITPNM3 NLGN2 ASGR2 FXR2 MFSD6L YBX2 RNASEK WRAP53 PHF23 RANGRF SOX15 CTDNEP1 PIK3R5 EIF4A1 CLDN7 AURKB CNTROB SAT2 GUCY2D SLC16A11 GPS2 MED31 KDM6B TP53 CCDC42 FBXO39 PFAS SLC35G6 FGF11 NTN1 POLR2A KIAA0753 HES7 SPDYE4 TNK1 ZBTB4 EIF5A MYH10 TMEM95 ELP5 ACADVL DLG4 CHD3 CD68 SLC2A4 C17orf100 MPDU1 VAMP2 PIK3R6 BACC1 KRABD2 TNFSF12-TNFSF13 DVL2 XAF1 CYB5D1 NAA38 ATP1B2 DNAH2 TMEM102 SLC13A5 TXNDC17
Column: mmc2.xlsx-Table_S3-Gene_symbol; mmc2.xlsx-Table_S3-Gene_stable_ID
Caption: Supplementary data 2

Paper: PMC7522441
